Source: Rummagene, which extracts columns of genes from supplementary tables. Genes are given as human symbols even where the study used another organism, and not in the table's order.

Genes (10): PARP1 YAP1 KRAS CBX2 FUS DDX3X TAF15 SPOP EWSR1 YBX1
Column: elife-60264.nxml--Cancer-related_protein_or_RNA_molecular
Caption: recent years, some oncogenic processes have been linked to condensates formed by cancer-related proteins (**Table 1**)  Cancer-related proteins involved in formation and regulation of condensatesSPOP53BP1PARP-1FUSEWSTAF15EWS-FLI1YAPTAZCBX2β-cateninp62KRASDDX3XYB-1PML/RARANEAT1_2

Paper: PMC7609067
